Paper: PMC9753129
Source: Rummagene, which extracts columns of genes from supplementary tables. Genes are given as human symbols even where the study used another organism, and not in the table's order.

Column: fonc-12-1025291.nxml--Gene_name
Caption: PABPN1 and PABPN1-like (PABPN1L, also known as embryonic PABP2 (ePABP2) in the nucleus. ( **Table 1**)  The expression and known function of PABPsPABPC1PABPC3PABPC4PABPC5PABPC1L(ePAB)PABPC4LPABPN1PABPN1L(ePAB2)
Genes (6): PABPC4, PABPN1, PABPC1, PABPC5, PABPC4L, PABPC3
